Paper: PMC9386430
Gene lists read by software from the paper's tables and supplementary files (Rummagene). Names were converted to human gene symbols, whatever the organism studied; row order is not kept.

Column: kdd-0008-0286.nxml--Locus
Caption: iRNAs are ncRNAs with 21–2**3**  NcRNAs involved in the immunopathology of LN−SOCS1IRF1p21REG3ADEC2MIFCXCR5S1PR1BACH1,BACH2,PAX5
Genes (14): APOL1, C1QA, CCL2, FCGR2B, FCGR3A, HAS2, IKZF1, IRF3, ITGAM, PADI4, SLC5A11, STAT4, TNF, TNFSF4

Column: kdd-0008-0286.nxml--Target
Caption: iRNAs are ncRNAs with 21–2**3**  NcRNAs involved in the immunopathology of LN−SOCS1IRF1p21REG3ADEC2MIFCXCR5S1PR1BACH1,BACH2,PAX5
Genes (8): BHLHE41, CXCR5, IRF1, MIF, REG3A, S1PR1, SOCS1, TCEAL1
